Paper: PMC8814834
Gene lists read by software from the paper's tables and supplementary files (Rummagene). Names were converted to human gene symbols, whatever the organism studied; row order is not kept.

Column: JRM-53-2-2735.nxml--NLI
Caption: The results of the neurophysiological assessments of study participants are shown in overview in **Table II**  Overview of main neurophysiological results as related to cross-lesional connectivityC6T4C4T8T2T3C8T12T5T11T7
Genes (6): C4A, C6, CD2, CD4, CD6, SLC25A5
